Paper: PMC7845059 (part 2 of 2)
Source: Rummagene, which extracts columns of genes from supplementary tables. Genes are given as human symbols even where the study used another organism, and not in the table's order.

Column: RTH2-5-55-s003.xlsx-Supplemental_Table_S1-Unnamed_2
Caption: was identified in platelet‐free supernatants from the combined thrombin‐stimulated and saline control samples (Table **S1**)  Table S1  Click here for additional data file
Genes (2350): A2ML1, AARS1, AARSD1, ABAT, ABCA1, ABCA4, ABCA5, ABCC12, ABCE1, ABCF1, ABHD12, ABHD14B, ABHD16A, ABI1, ABI2, ABRACL, ACAA1, ACAA2, ACACA, ACACB, ACADM, ACADS, ACADVL, ACAP1, ACAP2, ACAT1, ACAT2, ACBD3, ACHE, ACLY, ACO1, ACO2, ACOT7, ACOT8, ACOX1, ACOXL, ACP2, ACP3, ACSS1, ACSS2, ACTA1, ACTB, ACTBL2, ACTN1, ACTN2, ACTN3, ACTN4, ACTR10, ACTR1A, ACTR1B, ACTR2, ACY1, ACYP1, ACYP2, ADA, ADAM10, ADAM17, ADAMTS9, ADCY6, ADCY7, ADD1, ADD2, ADH5, ADK, ADPGK, ADSL, ADSS2, AEBP1, AFG3L2, AFM, AGA, AGFG1, AGL, AGPS, AGT, AHCY, AHCYL1, AHCYL2, AHNAK, AHSA1, AHSG, AIFM1, AIFM2, AIMP1, AIP, AK1, AK2, AKAP9, AKIRIN2, AKR1A1, AKR1B1, AKR1E2, AKT2, AKT3, ALAD, ALB, ALDH16A1, ALDH2, ALDH4A1, ALDH6A1, ALDH9A1, ALDOA, ALDOC, ALKBH6, ALKBH8, ALMS1, ALOX15, AMBP, AMDHD1, AMDHD2, AMOTL1, AMPD2, ANGPT1, ANK3, ANKFY1, ANKRD13A, ANKRD31, ANO10, ANO6, ANP32B, ANXA1, ANXA11, ANXA2, ANXA5, ANXA6, ANXA7, AOAH, AP1B1, AP1G1, AP1M1, AP1S1, AP2A1, AP2A2, AP2B1, AP2M1, AP2S1, AP3B1, AP3B2, AP3D1, AP3M1, AP5B1, APAF1, APC, APC2, APEH, APIP, APLP2, APOA1, APOA4, APOB, APOC1, APOC3, APOE, APOH, APP, APPL1, APRT, AQP1, ARB2A, ARCN1, ARF3, ARF4, ARF6, ARFGEF1, ARFGEF2, ARFIP1, ARG1, ARHGAP1, ARHGAP10, ARHGAP11A, ARHGAP18, ARHGAP25, ARHGAP4, ARHGAP6, ARHGDIA, ARHGDIB, ARHGEF2, ARHGEF3, ARIH1, ARIH2, ARL1, ARL2, ARL6IP5, ARL8A, ARL8B, ARMC6, ARMCX3, ARNT2, ARPC1A, ARPC1B, ARPC2, ARPC4, ARPC5, ARPC5L, ARPP19, ARR3, ARRB1, ARRB2, ARRDC1, ARSA, ARSH, ASAH1, ASAP1, ASH2L, ASPH, ASPRV1, ASPSCR1, ASRGL1, ATG3, ATG4B, ATG7, ATIC, ATL3, ATP1A3, ATP2A2, ATP2A3, ATP2C1, ATP2C2, ATP4A, ATP4B, ATP5F1A, ATP5F1B, ATP5F1C, ATP5F1D, ATP5IF1, ATP6AP1, ATP6V0A1, ATP6V0A2, ATP6V1A, ATP6V1B2, ATP6V1C1, ATP6V1D, ATP6V1E1, ATP6V1H, ATP8A1, ATRX, ATXN7L3, AUH, AZGP1, B2M, B4GALNT3, B4GALT1, B4GALT5, BABAM1, BACH1, BAG4, BANF1, BASP1, BAX, BCKDHB, BCL2L1, BCL9L, BCR, BDP1, BEND7, BGN, BID, BIN1, BIN2, BIRC3, BLMH, BLVRB, BNIP2, BPNT1, BRCC3, BRDT, BROX, BSG, BTK, BZW1, C1QA, C1QB, C1QBP, C1QC, C1S, C2, C3, C4BPA, C4BPB, C5, C6, C7, C8B, C8G, C9, CA1, CA13, CA2, CAB39, CAB39L, CACNA2D1, CACYBP, CAD, CALR, CALU, CAMK1, CAMK2D, CAMK2G, CAND1, CANX, CAP1, CAPG, CAPN1, CAPN11, CAPN14, CAPN5, CAPNS1, CAPZA1, CAPZA2, CAPZA3, CAPZB, CARM1, CARS1, CASP3, CASP6, CASP8AP2, CASS4, CAST, CAT, CBFB, CBL, CBX3, CC2D1B, CCDC124, CCDC136, CCDC150, CCDC158, CCDC18, CCDC22, CCDC27, CCDC47, CCDC6, CCDC69, CCL23, CCN1, CCT2, CCT3, CCT5, CCT6B, CCT8, CD109, CD151, CD200, CD226, CD2AP, CD38, CD40LG, CD44, CD47, CD5L, CD63, CD84, CD9, CDC37, CDC42, CDC42BPB, CDC50A, CDCA4, CDH13, CDH26, CDK15, CDK5, CDK5RAP3, CDT1, CDV3, CEL, CELF2, CENPQ, CEP120, CEP128, CEP170, CEP70, CERKL, CETN2, CFB, CFD, CFHR5, CFI, CFL1, CFL2, CFP, CHD6, CHI3L1, CHID1, CHML, CHMP1A, CHMP2A, CHMP3, CHMP4B, CHMP5, CHN1, CHST11, CIAO1, CIAPIN1, CIB1, CILP2, CIRBP, CKAP5, CKMT2, CLASP1, CLEC3B, CLIC1, CLIC2, CLIC4, CLINT1, CLIP2, CLN5, CLNS1A, CLTB, CLTC, CLU, CLVS2, CMIP, CMPK1, CMTM6, CMYA5, CNDP2, CNN2, CNOT4, CNP, CNPY3, CNPY4, COASY, COBL, COCH, COG6, COG7, COIL, COL12A1, COL1A1, COL23A1, COL3A1, COL4A3, COLEC11, COMMD1, COMMD2, COMMD3, COMMD4, COMMD9, COMP, COPA, COPB1, COPB2, COPE, COPG1, COPG2, COPS2, COPS3, COPS5, COPS6, COPS7A, COPS7B, COPS8, CORO1A, CORO1C, CORO7, COTL1, CP, CPA4, CPAMD8, CPB2, CPD, CPM, CPNE1, CPNE2, CPNE3, CPOX, CPPED1, CPSF4, CPT2, CREBBP, CREG1, CRIP1, CRIP2, CRK, CRKL, CRLF3, CRMP1, CROT, CRP, CRYBA1, CRYL1, CS, CSDE1, CSE1L, CSK, CSNK2A1, CSNK2A2, CSNK2B, CTC1, CTH, CTIF, CTPS2, CTRL, CTSA, CTSB, CTSC, CTSD, CTSE, CTSZ, CTTN, CUL1, CUL2, CUL3, CUL4A, CUL4B, CUL5, CUL7, CUL9, CYB5D2, CYB5R3, CYBRD1, CYC1, CYCS, CYFIP1, CYFIP2, CYRIB, CYTH1, D2HGDH, DAAM1, DAAM2, DAB1, DAG1, DAP, DAPP1, DARS1, DAZAP1, DBI, DBNL, DCP1B, DCTN1, DCTN2, DCTN3, DCTN4, DCTN5, DCUN1D1, DCXR, DDAH2, DDB1, DDHD2, DDOST, DDRGK1, DDX1, DDX11, DDX19A, DDX31, DDX3X, DDX6, DECR1, DENND10, DENND2C, DENR, DEPDC4, DEPDC5, DERA, DGKD, DGKE, DGKH, DGKQ, DHDH, DHRS7, DHX15, DHX36, DIABLO, DIAPH1, DIAPH3, DIRAS2, DIS3L2, DLAT, DLD, DLG2, DLG3, DLG5, DLGAP4, DMD, DMP1, DNAH7, DNAH8, DNAJA1, DNAJA2, DNAJB1, DNAJB11, DNAJB2, DNAJC13, DNAJC3, DNASE1, DNASE1L1, DNM1, DNM1L, DNM2, DNPEP, DOCK10, DOCK7, DOCK8, DOK1, DOK2, DOK3, DOT1L, DPP3, DPP7, DPP8, DPP9, DPYD, DPYSL2, DPYSL3, DPYSL4, DQX1, DRG2, DSC1, DSC3, DSCAM, DSG1, DSP, DST, DSTN, DTD1, DTD2, DTNB, DTNBP1, DTWD1, DYNC1H1, DYNC1I2, DYNC1LI1, DYNC1LI2, DYNLL2, DYNLT3, ECHS1, ECI1, ECM1, ECPAS, EDEM3, EEF1B2, EEF1G, EEF2, EEIG1, EEPD1, EFCAB6, EFEMP1, EFHB, EFHD1, EFHD2, EFNB1, EFNB2, EFNB3, EFR3A, EGF, EGFL7, EGFLAM, EHBP1, EHBP1L1, EHD1, EHD2, EHD3, EHD4, EIF1B, EIF2A, EIF2S1, EIF2S2, EIF2S3, EIF3A, EIF3B, EIF3D, EIF3E, EIF3F, EIF3G, EIF3H, EIF3I, EIF3J, EIF3K, EIF3L, EIF3M, EIF4A1, EIF4A2, EIF4B, EIF4E, EIF4G1, EIF4G3, EIF4H, EIF5, EIF5A, EIF5B, EIF6, ELAVL1, ELK4, ELMO2, ELOC, ELOVL5, EMILIN1, EML1, EML2, ENDOD1, ENO1, ENO3, ENOPH1, ENOX2, ENPP4, ENPP5, ENPP7, ENSA, ENTPD6, EP400, EPB41, EPB42, EPDR1, EPN1, EPRS1, EPS15, ERCC6, ERI3, ERLIN2, ERP29, ERP44, ESAM, ESD, ESPN, ESYT1, ETF1, ETFA, ETFB, ETFDH, ETV5, EXOC3L2, EXOC3L4, EZH1, EZR, F10, F11R, F12, F13A1, F13B, F2RL3, F5, FABP3, FABP5, FAF1, FAM114A2, FAM184A, FAM227A, FAM3C, FARSA, FARSB, FASN, FBH1, FBLN1, FBLN2, FBLN5, FBN3, FBXL8, FBXO10, FBXO2, FBXO6, FBXO7, FCER1G, FCSK, FDPS, FDXR, FER, FERMT2, FERMT3, FES, FETUB, FEZ2, FGA, FGB, FGD3, FGF1, FGG, FGGY, FGR, FH, FHAD1, FHIT, FHL1, FHOD1, FIS1, FKBP1A, FKBP1B, FKBP2, FKBP4, FLII, FLNA, FLNC, FLOT1, FLT1, FMNL1, FMO3, FN1, FN3K, FN3KRP, FNDC8, FNTA, FNTB, FOCAD, FOXK2, FOXO3, FOXRED2, FREM1, FRK, FRMD4B, FRMPD1, FRYL, FSCN1, FSIP2, FTH1, FUCA1, FURIN, FYCO1, FYN, G3BP1, G3BP2, G6PD, GAA, GABARAPL2, GAK, GALK1, GALK2, GALM, GALNT10, GALNT2, GAMT, GANAB, GAPDH, GAS7, GATM, GBA1, GBA2, GBF1, GC, GCHFR, GCLC, GCLM, GDF11, GDI1, GDI2, GET3, GFPT1, GFRA1, GFUS, GGA1, GGA3, GGCT, GIT2, GK, GLA, GLB1, GLB1L, GLE1, GLG1, GLO1, GLOD4, GLRX, GLRX3, GLUD1, GLUL, GLYR1, GMDS, GMFG, GMPPA, GMPPB, GMPR, GMPR2, GMPS, GNA11, GNA13, GNAI2, GNAI3, GNAQ, GNAS, GNAZ, GNB1, GNB2, GNB5, GNPDA1, GNPDA2, GNS, GOLGA5, GOLPH3, GOLPH3L, GORASP2, GOT1, GOT2, GP1BA, GP1BB, GP6, GP9, GPBP1, GPD2, GPI, GPLD1, GPS1, GPX1, GPX3, GPX6, GRAP2, GRB14, GRB2, GRHPR, GRID2, GRIPAP1, GRK5, GRK6, GRPEL1, GRWD1, GRXCR1, GSDMA, GSK3B, GSN, GSPT1, GSR, GSS, GSTA4, GSTK1, GSTO1, GSTP1, GTF2H3, GTPBP1, GTPBP2, GUCY1A1, GUCY1B1, GUK1, GUSB, GYG1, GYPA, GYS1, GYS2, HABP2, HADH, HADHB, HAGH, HAL, HAPLN1, HAPLN4, HARS1, HCLS1, HDAC5, HDAC6, HDDC2, HDHD2, HDLBP, HEATR1, HEATR5B, HEBP1, HECTD1, HECTD3, HELB, HELLS, HERC1, HERC4, HEXA, HEXB, HFM1, HGS, HIBADH, HIBCH, HINT1, HK1, HMBS, HMCN2, HMGCS1, HMMR, HMOX2, HNRNPA2B1, HNRNPAB, HNRNPF, HNRNPH1, HNRNPK, HOOK3, HPCAL1, HPD, HPRT1, HPSE, HPX, HSD17B10, HSD17B12, HSD17B14, HSD17B4, HSP90AA1, HSP90AB1, HSP90B1, HSPA2, HSPA4, HSPA4L, HSPA5, HSPA8, HSPA9, HSPB1, HSPD1, HSPH1, HTRA2, HUWE1, HYI, HYOU1, ICAM2, IDE, IDH1, IDH2, IDH3A, IDH3G, IFFO2, IFIT3, IFIT5, IFNG, IGBP1, IGF2BP1, IGFALS, IGFBP4, IGFBP6, IGSF22, IHO1, IKBKG, IL18, IL1B, IL34, IL4R, ILF3, ILK, IMMT, IMPA1, IMPDH2, INHBA, INPP1, INPP4B, INPP5A, INPP5D, INPP5K, INTS5, IPO11, IPO13, IPO4, IPO5, IPO7, IPO9, IQGAP1, IQGAP2, IRAK1, IRGQ, ISM2, ISOC1, ISOC2, ISYNA1, ITCH, ITGA2, ITGA2B, ITGAV, ITGB1, ITGB3, ITIH2, ITIH4, ITPA, ITPKB, ITPR2, JAM3, JMJD7, JRKL, JUP, KALRN, KARS1, KAT7, KATNAL2, KATNB1, KAZN, KCNB1, KCNH3, KCNK10, KCTD21, KDELR2, KDM1A, KDM2A, KDM5B, KIAA1210, KIF15, KIF1B, KIF21A, KIF21B, KIF2A, KIFC1, KLHDC8B, KLHL13, KLHL18, KLHL30, KLHL8, KLKB1, KNG1, KNTC1, KPNA1, KPNA3, KPNA4, KPNA6, KPNB1, KRAS, KRT1, KRT10, KRT12, KRT14, KRT15, KRT16, KRT17, KRT19, KRT2, KRT24, KRT25, KRT36, KRT4, KRT5, KRT71, KRT74, KRT78, KRT79, KRT80, KRT82, KRT84, KRT9, KRTCAP3, KTN1, L1CAM, LACC1, LACTB2, LAMB1, LAMB3, LAMC1, LAMP1, LAMP2, LAMTOR2, LAMTOR3, LANCL1, LANCL2, LAP3, LARS1, LASP1, LAT, LBP, LCMT1, LCP1, LCP2, LDHB, LETM1, LGALS1, LGMN, LIMA1, LIMD2, LIMS1, LMAN2, LMLN, LMNA, LMNB2, LONP1, LOXL2, LOXL3, LPCAT3, LPIN3, LPP, LRBA, LRG1, LRRC14B, LRRC40, LRRC52, LRRC59, LRRFIP1, LRRFIP2, LSM3, LTA4H, LTBP1, LTF, LXN, LY6G6C, LY6G6F, LYN, LYZ, M6PR, MACF1, MADD, MAML1, MAN1A1, MAN2A1, MAN2B1, MAN2C1, MANBA, MAP1B, MAP1LC3B, MAP1S, MAP2, MAP2K1, MAP2K2, MAP2K3, MAP3K1, MAP4, MAPK1, MAPK14, MAPK9, MAPKAPK3, MAPRE1, MAPRE2, MARCHF10, MARCKS, MASP2, MAST3, MAT2A, MAT2B, MATK, MAVS, MBNL1, MBP, MCM6, MCOLN2, MCTS1, MCU, MDH1, MDH2, MDN1, ME1, ME2, MEMO1, MEPE, METAP2, METRNL, METTL18, MFAP4, MFGE8, MFNG, MGAM, MGAT1, MGAT4C, MGST3, MICAL1, MICAL2, MICU1, MIEN1, MINK1, MIX23, MKI67, MLEC, MMP13, MMP9, MMRN1, MMS19, MOB1B, MOB2, MOB3C, MOGS, MON2, MOV10L1, MPI, MPO, MPST, MRI1, MRPS16, MS4A14, MSANTD1, MSN, MST1, MT-ATP6, MT-CO2, MTAP, MTCH2, MTCL3, MTDH, MTHFD1, MTM1, MTMR10, MTMR12, MTMR14, MTMR9, MTOR, MTPN, MTSS1, MTUS2, MUC15, MVP, MYCBPAP, MYCT1, MYD88, MYF5, MYH11, MYH14, MYH15, MYH6, MYH7B, MYH9, MYL3, MYL4, MYL6, MYL9, MYLK, MYLK3, MYO15A, MYO3B, MYO5A, MYO6, MYO7A, MYO9B, MYSM1, NAA10, NAA15, NACA, NACC1, NAE1, NAGA, NAGK, NANS, NAP1L1, NAP1L4, NAPA, NAPG, NARS1, NARS2, NBAS, NBEA, NBEAL2, NCCRP1, NCK2, NCKAP1, NCKAP1L, NCOA6, NDNF, NDOR1, NDRG1, NDRG3, NDUFA12, NECAP2, NEDD8, NEK11, NEK6, NEK7, NEK9, NES, NEU1, NFIX, NHERF1, NHLRC2, NIBAN2, NIBAN3, NID1, NIF3L1, NINJ1, NIT2, NLRX1, NME1, NME2, NMNAT3, NMRAL1, NMT1, NMT2, NOTCH2, NPC1, NPC2, NPEPL1, NPEPPS, NPHP4, NPLOC4, NQO1, NRAS, NRBP1, NRBP2, NRCAM, NRG3, NRGN, NRP1, NRP2, NSF, NSFL1C, NSMAF, NT5C2, NUB1, NUCB1, NUDC, NUDT12, NUDT2, NUDT3, NUDT4, NUDT5, NUMB, NUMBL, NUP155, NUP188, NUP85, NUTF2, NYNRIN, OAF, OAS1, OBSCN, ODAD1, OGA, OGDH, OGDHL, OLA1, OPTN, OSBPL1A, OSTF1, OXCT1, OXGR1, OXR1, OXSR1, P2RX1, P2RY2, P4HB, PA2G4, PABPC1, PABPC4, PACS1, PACSIN2, PADI3, PADI4, PAFAH1B1, PAFAH1B3, PAIP1, PAIP2, PAK2, PAM, PARK7, PARP15, PARVB, PBLD, PBXIP1, PCBP1, PCBP2, PCCA, PCCB, PCDH15, PCK2, PCMT1, PCNP, PCOLCE, PCTP, PDAP1, PDCD10, PDCD5, PDCD6, PDCD6IP, PDCL3, PDE11A, PDE4B, PDE4D, PDE5A, PDE6D, PDGFB, PDHA1, PDHB, PDIA3, PDIA4, PDIA5, PDIA6, PDLIM1, PDLIM5, PDLIM7, PDXK, PEAR1, PEBP1, PECAM1, PECR, PEF1, PEPD, PFDN2, PFDN5, PFKL, PFKP, PGAM1, PGD, PGK1, PGLS, PGM1, PGM2, PGM2L1, PGM3, PGM5, PGPEP1, PGRMC1, PHB1, PHB2, PHC2, PHF3, PHKA2, PHKB, PHOX2B, PHPT1, PI4KB, PICALM, PIEZO1, PIEZO2, PIGA, PIGK, PIGR, PIK3AP1, PIK3C2B, PIK3CA, PIK3CB, PIK3R1, PIKFYVE, PIN1, PIN4, PIP4K2A, PIR, PITPNA, PITPNB, PIWIL2, PKHD1, PKHD1L1, PKM, PLA2G4A, PLA2G7, PLAA, PLAUR, PLBD2, PLCB3, PLCB4, PLCG2, PLD3, PLEC, PLEK, PLEKHA2, PLEKHD1, PLEKHO2, PLG, PLIN3, PLOD1, PLOD3, PLP2, PLS1, PLTP, PLXDC2, PLXNB3, PMM2, PMVK, PNN, PNP, POF1B, POFUT1, POGLUT1, POLE, POU2F1, PPA1, PPA2, PPARA, PPBP, PPFIA4, PPIA, PPIB, PPIC, PPID, PPIF, PPIH, PPIL1, PPIL3, PPIL4, PPIL6, PPL, PPM1A, PPM1B, PPM1F, PPME1, PPP1CA, PPP1CB, PPP1CC, PPP1R11, PPP1R12A, PPP1R14A, PPP1R14B, PPP1R16A, PPP1R2, PPP1R21, PPP1R3A, PPP1R3E, PPP1R9B, PPP2CA, PPP2CB, PPP2R1B, PPP2R2A, PPP2R5A, PPP2R5C, PPP2R5D, PPP2R5E, PPP3CA, PPP3CB, PPP3R1, PPP5C, PPP6C, PPP6R1, PPP6R2, PPP6R3, PPT1, PRAF2, PRCP, PRDM15, PRDM2, PRDX1, PRDX3, PRDX5, PRDX6, PREP, PRKAA1, PRKAB1, PRKACA, PRKAG1, PRKAR1A, PRKAR2A, PRKAR2B, PRKCA, PRKCB, PRKCD, PRKCQ, PRKCSH, PRKG1, PRMT1, PRMT3, PRMT5, PROS1, PROX1, PRPS1, PRPS2, PRPSAP1, PRRC1, PRRC2C, PRSS57, PRXL2A, PSAP, PSAT1, PSIP1, PSMA1, PSMA2, PSMA3, PSMA6, PSMA7, PSMB1, PSMB10, PSMB2, PSMB3, PSMB4, PSMB6, PSMB7, PSMB8, PSMB9, PSMC1, PSMC2, PSMC3, PSMC5, PSMC6, PSMD1, PSMD10, PSMD11, PSMD12, PSMD13, PSMD14, PSMD2, PSMD3, PSMD4, PSMD5, PSMD6, PSMD7, PSMD8, PSMD9, PSME1, PSME2, PSME4, PSMG2, PSMG3, PSPH, PSTPIP1, PTBP1, PTBP2, PTEN, PTGES3, PTGIR, PTGR1, PTGS1, PTK2, PTK2B, PTP4A2, PTPN11, PTPN12, PTPN13, PTPN14, PTPN5, PTPN6, PTPN9, PTPRB, PTPRC, PTPRJ, PTPRQ, PTS, PUF60, PURA, PURB, PXDN, PXK, PYGB, PYGL, PYGM, QDPR, QSOX1, QTRT1, RAB10, RAB11A, RAB11B, RAB12, RAB14, RAB15, RAB18, RAB1A, RAB1B, RAB21, RAB27A, RAB2A, RAB2B, RAB33B, RAB37, RAB38, RAB4A, RAB4B, RAB5A, RAB5B, RAB5C, RAB7A, RAB8A, RABEP2, RABGGTA, RAC1, RAD23A, RAD23B, RAI14, RALA, RALB, RALGAPA1, RALGAPA2, RALGAPB, RALGDS, RAN, RANBP1, RANBP10, RANBP17, RANBP3, RANBP6, RAP1B, RAP1GAP2, RAP1GDS1, RAP2A, RAP2B, RAP2C, RARRES2, RARS1, RASA1, RASA3, RASD2, RASGRP2, RASSF6, RBKS, RBM17, RBM45, RBP4, RBPMS2, RCN2, RDX, RECK, RENBP, REPS1, REXO2, RGS10, RGS18, RGS22, RGS6, RGS7, RHAG, RHCE, RHOA, RHOC, RIC8A, RILPL2, RIMS1, RIN3, RNASE4, RNASET2, RNF20, RNH1, RNMT, RNPEP, RO60, ROCK1, ROCK2, ROGDI, RORC, ROS1, RP1L1, RPAIN, RPE, RPL12, RPN1, RPN2, RPRD2, RPS10, RPS12, RPS16, RPS17, RPS18, RPS19, RPS2, RPS21, RPS25, RPS27A, RPS3, RPS4X, RPS5, RPS7, RPS9, RPSA, RRAGC, RRAS, RRBP1, RSU1, RTN1, RTN3, RTN4, RUFY1, RUVBL1, RUVBL2, RWDD1, RXFP2, RYR1, RYR3, S100A9, S100PBP, S1PR5, SAAL1, SACM1L, SAR1A, SAR1B, SART1, SBDS, SCAMP1, SCAMP2, SCAMP4, SCFD1, SCLT1, SCMH1, SCP2, SCPEP1, SCRN2, SCRN3, SCYL1, SCYL2, SDCBP, SDCBP2, SDF2L1, SDF4, SDHA, SDR9C7, SEC13, SEC16A, SEC23A, SEC23B, SEC31A, SEC61G, SELE, SELENBP1, SELP, SEMA3G, SEMA4B, SEMA4C, SEMA4D, SEPHS1, SEPTIN11, SEPTIN14, SEPTIN5, SEPTIN6, SEPTIN7, SEPTIN9, SERBP1, SERPINA1, SERPINA4, SERPINB1, SERPINB12, SERPINB13, SERPINB6, SERPINB9, SERPINC1, SERPIND1, SERPINE1, SERPINE2, SERPINF1, SERPINF2, SERPING1, SERPINH1, SERPINI1, SESN3, SETD3, SEZ6, SGTA, SH3BGRL, SH3BGRL3, SH3GLB1, SH3KBP1, SHANK3, SHF, SHMT1, SHMT2, SHPK, SIAE, SIK3, SIN3A, SIRT2, SIRT5, SKAP2, SKIC2, SKIC3, SKIC8, SKP1, SLAIN2, SLC14A1, SLC16A3, SLC16A7, SLC1A7, SLC22A6, SLC25A1, SLC25A11, SLC25A3, SLC25A4, SLC25A5, SLC25A6, SLC27A4, SLC2A3, SLC32A1, SLC36A3, SLC3A2, SLC41A3, SLC44A1, SLC44A2, SLC44A4, SLC4A1, SLC4A2, SLC5A9, SLC7A2, SLC9A1, SLCO6A1, SLK, SLMAP, SMAP1, SMS, SMTN, SNAP23, SNAP29, SND1, SNRNP200, SNTB2, SNUPN, SNX1, SNX13, SNX17, SNX2, SNX27, SNX3, SNX30, SNX32, SNX4, SNX6, SNX9, SOD1, SOD2, SORD, SORT1, SP3, SPAG9, SPCS3, SPG21, SPNS3, SPOCD1, SPOPL, SPP1, SPP2, SPR, SPSB1, SPTA1, SPTAN1, SPTB, SPTBN1, SPTLC3, SQSTM1, SRBD1, SRC, SRCAP, SRGAP1, SRGN, SRI, SRPRB, SSBP1, SSC5D, SSH3, SSR1, SSR4, SST, SSX2IP, ST13, ST7, STAM2, STAP2, STARD3, STARD5, STAT3, STAT5A, STAT6, STIM1, STIP1, STK10, STK24, STK25, STK38, STK38L, STK39, STK4, STK40, STMN1, STOM, STOML2, STON2, STRAP, STRN, STRN3, STRN4, STUB1, STX11, STX2, STX4, STXBP2, STXBP3, STXBP5, SUCLA2, SUCLG1, SUCLG2, SUGT1, SULT1C4, SUMF1, SUPT5H, SUPT6H, SUSD1, SWAP70, SYAP1, SYCP1, SYDE2, SYK, SYNCRIP, SYNJ1, SYNJ2, SYPL1, SYTL2, SYTL4, SZT2, TACC1, TADA2B, TAF15, TAGLN, TAGLN2, TAGLN3, TAOK1, TAOK3, TAPBP, TARBP1, TARDBP, TARS1, TATDN1, TBC1D13, TBC1D24, TBC1D8B, TBCA, TBCB, TBCC, TBCD, TBCE, TBCK, TBL1X, TBXAS1, TCEA1, TCN2, TCP1, TCP11L1, TCP11L2, TELO2, TES, TESC, TET3, TFG, TFPI, TFRC, TGFB1, TGFB1I1, TGFBI, TGM1, TGM3, THBS1, THBS4, THOC2, THOP1, THTPA, THUMPD3, TIMM50, TIMP1, TIMP2, TIMP3, TIPE1, TIPRL, TJP2, TKT, TLR8, TMBIM1, TMCC2, TMED10, TMED2, TMED5, TMEM40, TMEM59L, TMEM64, TMEM89, TMOD1, TMOD3, TMT1A, TMX1, TMX3, TNFAIP8, TNFRSF11A, TNFSF13B, TNIK, TNNT1, TNNT3, TNPO1, TNPO2, TNPO3, TNRC18, TNS1, TOM1, TOM1L2, TONSL, TOP3A, TOR4A, TP53I3, TPCN1, TPD52, TPD52L2, TPI1, TPK1, TPM1, TPM2, TPM3, TPM4, TPMT, TPP1, TPR, TPT1, TRADD, TRAF3IP2, TRAF6, TRAP1, TRAPPC1, TRAPPC10, TRAPPC2, TRAPPC2L, TRAPPC3, TRAPPC5, TRAPPC6B, TRAPPC8, TRAPPC9, TRIL, TRIM23, TRIM3, TRIM47, TRIM58, TRIM66, TRIM71, TRIO, TRIOBP, TRPC6, TRPM3, TSG101, TSLIG3A, TSNAX, TSPAN14, TSPAN32, TSPAN33, TSPAN9, TSSK4, TST, TTC1, TTC21A, TTC24, TTC7A, TTC9, TTLL12, TTR, TTYH3, TUBA4A, TUBA8, TUBB, TUBB1, TUBB3, TUBB6, TUBGCP2, TUFM, TULP2, TUT4, TWF1, TXLNA, TXLNB, TXN2, TXNDC17, TXNDC5, TXNDC9, TXNL1, TXNRD1, TXNRD2, UBA1, UBA3, UBA6, UBA7, UBAC1, UBAP2L, UBASH3B, UBE2D1, UBE2D2, UBE2H, UBE2K, UBE2L3, UBE2M, UBE2N, UBE2O, UBE2V1, UBE2V2, UBE4A, UBLCP1, UBQLN1, UBR3, UBR4, UBXN1, UBXN4, UCHL3, UGGT1, UGP2, UMPS, UNC13D, UNC45A, UPP1, UQCRFS1, UROD, UROS, USO1, USP14, USP15, USP24, USP25, USP4, USP47, USP5, USP54, USP7, USP8, USP9X, UTP20, UXS1, VAMP1, VAMP2, VAMP3, VAMP5, VAMP7, VAPA, VARS1, VASH1, VASP, VAT1, VAV1, VAV3, VBP1, VCL, VCP, VDAC1, VDAC2, VDAC3, VEZT, VGLL3, VIPAS39, VMA22, VPS11, VPS13A, VPS13C, VPS18, VPS25, VPS26A, VPS26C, VPS28, VPS29, VPS33A, VPS33B, VPS35, VPS36, VPS37C, VPS45, VPS4B, VRK3, VTA1, VTCN1, VTN, VWF, WARS1, WAS, WASF1, WASF2, WASL, WBP2, WDFY4, WDR1, WDR11, WDR17, WDR26, WDR37, WDR43, WDR44, WDR77, WDR91, WIPF1, WNK1, WNK4, WWC2, XPNPEP1, XPO1, XPO7, XPOT, XRCC3, XXYLT1, XYLT2, YARS1, YOD1, YWHAB, YWHAE, YWHAG, YWHAH, YWHAQ, YWHAZ, ZBTB22, ZC2HC1B, ZCCHC2, ZFAND2B, ZFHX4, ZFYVE16, ZMYM3, ZNF10, ZNF23, ZNF341, ZNF407, ZNF423, ZNF462, ZNF524, ZNF711, ZNF782, ZNF804B, ZSCAN4, ZYG11A, ZYX, ZZEF1
